Paper: PMC6683136 (part 2 of 2)
Gene lists read by software from the paper's tables and supplementary files (Rummagene). Names were converted to human gene symbols, whatever the organism studied; row order is not kept.

Column: 41598_2019_47363_MOESM6_ESM.xlsx-Hoja1-Unnamed_1; 41598_2019_47363_MOESM6_ESM.xlsx-Hoja1-Unnamed_2
Caption: melanoma gene expression signatures associated with either invasive (n = 45 genes, Supplementary File **S5**)  Supplementary File S5
Genes (45): ADAM12 AMOTL2 AXL BIRC3 CCN1 CDH13 CDK14 COL13A1 CRIM1 CRISPLD2 DPYD EFEMP1 EGFR F2RL1 FGF2 FLNB FOXD1 FST FZD2 HEG1 HS3ST3A1 ITGA2 ITGA3 KCNMA1 LOXL2 MYOF NRP1 NTM NUAK1 OSMR PDGFC PODXL S100A2 SLC22A4 SLIT2 SYNJ2 TCF4 THBS1 TLE4 TNFRSF11B TPBG TPM1 TRAM2 WNT5A ZEB1

Column: 41598_2019_47363_MOESM4_ESM.xlsx-GENE_SET-Positive_correlation_of_ZEB1_and_other_genes
Caption: analysis for ZEB1 gene demonstrated 1617 PC genes and 242 NC genes (Supplementary Files **S3**)  Supplementary File S3
Genes (1302): A4GALT AADAT AARD AASDHPPT ABCA10 ABCA6 ABCA8 ABCC9 ABHD17C ABHD2 ABI2 ABTB3 ACKR3 ACOX2 ACSL4 ACTR2 ACVR1 ADAM12 ADAM17 ADAM19 ADAM22 ADAM9 ADAMTS1 ADAMTS12 ADAMTS4 ADAMTS6 ADAMTS7 ADAMTS9 ADAMTSL1 ADAMTSL3 ADCY7 ADD2 ADD3 ADGRL2 ADGRL3 ADGRL4 ADORA1 AFAP1 AFAP1L2 AGPAT4 AGTR1 AHI1 AIDA AKAP10 AKAP11 AKAP13 AKR1C3 ALCAM ALKBH8 ALMS1 AMOTL1 ANGPT1 ANGPTL2 ANK3 ANKAR ANKH ANKIB1 ANKRD30BL ANKRD36C ANO1 ANO4 ANPEP ANTXR2 APAF1 APCDD1L APLP2 ARB2A ARCN1 ARFIP1 ARHGAP12 ARHGAP21 ARHGAP22 ARHGAP29 ARHGAP5 ARHGEF3 ARHGEF6 ARHGEF9 ARID4A ARID4B ARL10 ARL13B ARL4C ARL5B ARL6 ARL6IP6 ARSJ ART3 ASB1 ASCC3 ASPH ASTN2 ATAD2B ATF2 ATG12 ATG16L1 ATL3 ATOSA ATP11B ATP11C ATP13A3 ATP2B1 ATRX ATXN1 AXL B3GALNT2 B3GNT5 B4GALT6 BACE1 BACH1 BAG4 BAZ2B BBS10 BBX BCAP29 BCAT1 BCLAF1 BDKRB1 BDKRB2 BEND6 BEST3 BICC1 BKGD BLID BLTP3B BMAL2 BMERB1 BMP2 BMP8A BMPER BMPR1A BPNT2 BTBD3 BZW1 C12orf75 C18orf54 C2CD2 C3orf70 C5 C5orf15 C5orf58 CAB39 CACNA2D1 CACNA2D3 CACNG7 CACNG8 CALCRL CALHM2 CALHM5 CAMK1 CAMK2D CAMK2N1 CARF CASK CASP7 CAVIN2 CBFB CBL CCDC102B CCDC152 CCDC158 CCDC170 CCDC186 CCDC192 CCDC68 CCDC80 CCDC82 CCDC88A CCDC90B CCIN CCNYL1 CCP110 CCPG1 CD302 CD93 CDC40 CDC42EP2 CDC50A CDCP1 CDH11 CDH13 CDH19 CDH2 CDK14 CDK19 CDK6 CDKL1 CDKL5 CDR2 CDR2L CDYL2 CEP112 CEP120 CEP170 CEP290 CEP57L1 CEP85L CEP97 CER1 CFAP20DC CFAP210 CFAP36 CFAP54 CFI CGAS CGB8 CGRRF1 CHD9 CHN1 CHRDL1 CHRM2 CHRM3 CHRNA9 CHST1 CHST2 CHST7 CHSY1 CKAP2L CKLF-CMTM1 CLDND1 CLEC2B CLMP CLSTN2 CMTM1 CMTM6 CMTM8 CNKSR2 CNKSR3 CNOT8 CNTN2 CNTN4 CNTRL COL10A1 COL12A1 COL13A1 COL18A1 COL1A2 COL22A1 COL4A1 COL5A2 COL6A1 COL6A2 COL6A3 COL7A1 COL9A3 COLEC12 COPB1 COPS2 CORO2A CPE CPXM2 CREB1 CREB5 CRIM1 CRISPLD2 CRK CSGALNACT1 CSGALNACT2 CSMD2 CSNK1A1 CSNK1G3 CTDSPL2 CTHRC1 CTLA4 CTTNBP2NL CUL4B CUL5 CWC22 CWC27 CWF19L2 CXCL5 CYB5D1 CYBRD1 CYP1B1 CYP20A1 CYP27C1 CYRIA DCAF17 DCBLD1 DCBLD2 DCHS1 DCN DCUN1D1 DCUN1D3 DDAH1 DDHD1 DDX21 DDX50 DENND4A DHX36 DIPK2A DIXDC1 DLG3 DLG4 DLG5 DNAJC10 DNAJC18 DNAJC24 DNAL1 DNM1 DNMBP DNTTIP1 DOCK1 DOCK11 DOCK4 DOCK5 DOK1 DPF3 DPY19L3 DPYD DPYSL3 DRC9 DSCAM DSE DSEL DUSP1 DYNC1I2 DYNLT3 DZIP1 E2F7 EBF1 EBF2 ECE1 ECM2 EDEM3 EDIL3 EDN3 EDNRA EEF1AKMT2 EFCAB13 EFEMP2 EFHC2 EFNB2 EGR2 EHBP1 EHBP1L1 EID1 EIF4E EIF4G2 ELAVL2 ELK3 ELL2 ELMO1 EMB EMILIN1 EML1 ENPEP ENTPD2 EPB41L2 EPHA7 EPHB3 EPN2 ERCC6L2 ERG ERGIC2 ERLEC1 ERLIN1 ERRFI1 ESF1 ESM1 ESRRB ETV1 ETV3L ETV6 EXT2 EXTL2 F2RL1 FAM135B FAM13C FAM168A FAM171A1 FAM180A FAM20A FAM20C FAM241A FAM3C FAP FAR1 FAT3 FAT4 FBN1 FBN2 FBXL3 FBXO38 FBXW2 FBXW7 FCHO2 FERMT2 FERRY3 FEZ2 FGD5 FGD6 FGF14 FGF2 FGF5 FGF7 FGFR1 FGFRL1 FHL1 FILIP1 FILIP1L FJX1 FKBP14 FKTN FLRT2 FLRT3 FLT1 FNDC3A FNDC3B FNDC4 FOXD1 FOXL1 FOXP1 FREM2 FRMD3 FRMD6 FRMPD4 FSD1 FSIP1 FUT4 FUT8 FYTTD1 FZD1 FZD3 FZD7 FZD8 G2E3 GABPA GABRD GABRQ GAL3ST1 GALNT10 GALNT13 GALNT4 GALNT7 GALNT8 GAP43 GAS1 GCC2 GCNT1 GDNF GEM GFPT2 GHRHR GJD4 GLCE GLG1 GLIPR1 GLIS3 GLRB GLT8D2 GNG2 GOLIM4 GOLM2 GOPC GORAB GPATCH11 GPATCH2L GPC6 GPR12 GPR176 GPR75-ASB3 GPX7 GPX8 GRB10 GRB14 GREM2 GRIA2 GRIA3 GRK5 GRPR GSKIP GUCY1A1 GUCY1B1 HAO1 HAPSTR1 HAS2 HCFC2 HECW2 HEG1 HEPH HERC4 HIC1 HIPK3 HIVEP3 HNRNPH3 HOMER1 HOOK3 HOXB2 HRH1 HS2ST1 HS3ST3A1 HS3ST3B1 HS6ST3 HSP90B1 HSPA13 HTR1B HTR7 HTRA1 IBTK ICA1L ICAM5 ID1 ID2 ID3 IFNAR2 IFT38 IFT57 IFT80 IGFBP3 IGFBP6 IGSF9B IKBIP IL12A IL15 IL17RD IL27RA IL31RA IL6ST INHBA INSIG2 INSYN2A IRAK2 ISLR2 ITCH ITGA1 ITGA2 ITGA5 ITGA6 ITGAV ITGB1 ITGB3 ITIH5 ITPR2 ITPRID2 ITPRIPL2 ITSN1 JAG1 JAM2 JAM3 JCAD JHY JMJD1C KALRN KANSL1L KAT6B KBTBD3 KCNA1 KCNA2 KCNA4 KCNF1 KCNG1 KCNK10 KCNK5 KCNK9 KCNMA1 KCNN4 KCNT1 KCNT2 KCTD12 KCTD16 KCTD17 KCTD18 KCTD6 KDM7A KHDRBS3 KIAA0040 KIAA0586 KIAA0753 KIAA0825 KIAA1549 KIAA2012 KIF16B KIF20B KIF2A KIF3B KIF5A KIF5B KIFAP3 KLF12 KLF7 KLHL2 KLHL20 KLHL28 KLHL4 KLHL5 KLRC4 KLRC4-KLRK1 KRR1 KTN1 L3MBTL3 LAMA4 LAMB1 LAMC1 LANCL3 LARP6 LAYN LCA5 LEPR LETM2 LGI2 LHFPL6 LIMS1 LIN7C LMAN1 LMBR1 LMO4 LMO7 LONRF2 LOX LOXL2 LOXL3 LPAR1 LPAR4 LPP LRCH2 LRFN5 LRIG1 LRP1B LRP6 LRRC4C LRRCC1 LRRFIP1 LRRIQ1 LTBP1 LTBP2 LTBP3 LTK LTN1 LUM LUZP2 MACF1 MAML2 MAN1A1 MAN1A2 MAN2A1 MANEA MAP1A MAP1B MAP2K1 MAP3K2 MAP3K4 MAP3K7 MAP4K4 MAP4K5 MAP9 MAPK8 MARCHF10 MARCHF7 MARK3 MAST4 MATN3 MBD5 MBNL1 MBOAT2 MBTPS1 MCFD2 MCL1 MCU MDFIC MECOM MEDAG MEF2A MEOX1 MEOX2 MEX3C MFAP3 MFAP5 MGLL MIA2 MIB1 MIER1 MIS18BP1 MLLT11 MMP16 MMP19 MOB1A MOB4 MORC4 MOSMO MPHOSPH10 MRC2 MRPS6 MRTFB MSANTD4 MTMR11 MTMR6 MTMR9 MTREX MTUS1 MTX3 MXRA5 MYADM MYCT1 MYLK MYNN MYOF MYT1 N4BP2 NAALADL2 NAB1 NAGS NALF1 NANOS3 NAP1L3 NAV1 NBEA NCAM1 NCMAP NDE1 NDP NDRG4 NDST3 NECTIN3 NEDD1 NEDD4 NEGR1 NEK10 NET1 NETO1 NFAT5 NFE2L3 NFIB NFYB NGEF NHERF2 NHLH2 NHLRC2 NHSL2 NID1 NID2 NLGN2 NLRP3 NMNAT2 NOVA1 NOVA2 NPR2 NPTN NR3C1 NREP NRG1 NRP1 NT5E NTM NTNG1 NTRK2 NTRK3 NTSR1 NUDT21 NUMB NUP160 NUP54 NXPH3 OAF OCIAD2 ODAD4 OLFML2B OR2M4 OR2T4 OR2T6 ORC2 OSBPL6 OSMR OXR1 P4HA1 P4HA3 PAFAH1B2 PAK2 PALLD PALM2AKAP2 PALM3 PALS1 PAM PAPPA PBX3 PCDH11X PCDH12 PCDH9 PCDHB10 PCDHB12 PCDHB14 PCDHGC5 PCM1 PCMTD2 PCNX1 PCNX2 PCOLCE PDE7B PDGFC PDGFRA PDGFRB PDIA6 PDLIM5 PDS5B PDZD2 PDZD8 PDZRN4 PELI1 PER2 PEX13 PFKFB3 PGAP1 PGM2L1 PHACTR2 PHAX PHC3 PHF10 PHF21A PHKB PHLDB1 PHTF2 PIANP PIBF1 PIK3CA PITPNC1 PJA2 PKIA PKIG PLA2R1 PLAGL1 PLAU PLAUR PLCE1 PLD5 PLEKHA3 PLEKHG2 PLEKHG5 PLEKHH2 PLEKHM3 PLIN3 PLOD2 PLPP3 PLXDC2 PLXNA4 PMAIP1 PMEPA1 PMS1 PNP PODXL POFUT4 POGLUT1 POGLUT2 POGLUT3 POLR1B PPFIBP1 PPIG PPIL3 PPIL4 PPP1CB PPP1R12A PPP1R3G PPP1R9A PPP3CA PPP3CB PPP4R3B PRDM10 PRDM16 PRDM5 PRDM8 PRICKLE2 PRKAR2B PRKCA PRKCI PRKG1 PRNP PROSER2 PROX1 PRPF40A PRRX1 PRTFDC1 PSD3 PSIP1 PSMD5 PTHLH PTPN12 PTPN13 PTPN4 PTPRD PTPRE PTPRG PTPRZ1 PWWP3B PXDN PXYLP1 PYROXD1 QSER1 R3HDM1 RAB11FIP2 RAB14 RAB22A RAB31 RABL3 RANBP2 RANBP6 RAP1A RAP2C RASA1 RASA2 RASGRF2 RASL12 RASSF8 RASSF9 RBBP9 RBFOX2 RBM7 RBMS1 RBPJ RCN1 RCN2 RECK RECQL REEP3 REP15 REST REV1 RFFL RFX8 RFXAP RGS17 RGS4 RIF1 RIN2 RND3 RNF128 RNF157 RNF217 ROBO1 ROCK1 ROCK2 ROR1 ROR2 RPGR RPGRIP1L RSPRY1 RTL5 RTN1 RUBCNL RUFY2 RUNX1 RYK SACS SAMD8 SATB1 SAXO4 SCAF11 SCAI SCAMP1 SCARA5 SCG2 SCG5 SDCCAG8 SEC14L2 SEC23A SEC24D SEC62 SEMA3A SEMA7A SENP1 SENP7 SEPTIN10 SERINC3 SERPINB2 SERPINB8 SERPINE1 SERTAD2 SESTD1 SETD2 SETD7 SF3B1 SFXN5 SGCB SGCE SGMS1 SGO2 SH2B3 SH3GLB1 SH3PXD2A SH3RF3 SHC3 SHOC2 SHROOM4 SIK3 SIPA1L2 SIRT1 SIX1 SIX4 SKIL SLC12A2 SLC12A6 SLC14A1 SLC16A2 SLC1A1 SLC20A1 SLC20A2 SLC22A4 SLC24A3 SLC35E4 SLC35F2 SLC35F4 SLC35G2 SLC39A10 SLC45A1 SLC4A7 SLC4A8 SLC51B SLC5A3 SLC6A6 SLC8A1 SLC9A7 SLK SLTM SMAD1 SMAD5 SMAD7 SMAD9 SMAGP SMC2 SMC4 SMC5 SMIM3 SMTN SMURF2 SNAI1 SNAPC1 SNAPC3 SNED1 SNRNP27 SNRPB2 SNTB2 SNX1 SNX16 SNX22 SNX6 SOCS4 SOCS5 SORCS1 SORCS2 SOX17 SP3 SP4 SPA17 SPANXA2 SPANXN1 SPARC SPAST SPATS2L SPDL1 SPEG SPIN1 SPOCD1 SPOCK1 SPOP SPOPL SPRED2 SPRED3 SPRY2 SPRY4 SPTY2D1 SRI SRPX SRPX2 SSR3 ST6GAL1 ST6GALNAC6 ST8SIA4 STAG1 STAM2 STAMBPL1 STARD4 STEAP1 STEAP2 STEAP3 STIM2 STK17A STK32B STK33 STN1 STRA6 STRN3 STX1A STX2 STXBP4 SULF1 SUSD6 SVEP1 SYNJ2 SYT1 SYT11 SYT17 SYTL4 SYTL5 TAF1A TAL1 TANC2 TANK TAOK1 TASOR TASOR2 TBC1D23 TBC1D32 TBC1D9 TBCEL TBL1XR1 TBX15 TBX3 TC2N TCAF1 TCF12 TCF4 TCF7L2 TCIM TCP11L1 TEK TENM1 TENT4A TENT5A TESC TET2 TET3 TEX29 TFPI TGFB1 TGFB2 TGFB3 TGFBI TGFBR2 TGOLN2 THAP1 THAP5 THBS2 THRB THSD4 THSD7A THUMPD1 THY1 TIA1 TICAM2 TLCD3B TLE2 TLN2 TLR2 TLR4 TM4SF1 TM9SF3 TMC1 TMC7 TMCC3 TMED7 TMEM100 TMEM106B TMEM130 TMEM131 TMEM132B TMEM158 TMEM167A TMEM200A TMEM233 TMEM244 TMEM87B TMTC3 TMX3 TNFAIP6 TNFRSF10A TNFRSF19 TNKS2 TNR TOP1 TOP2B TOR1B TOX2 TP53BP1 TPBG TPM1 TPM4 TRABD2B TRAF1 TRAM2 TREH TRHDE TRIL TRIM59 TRIM9 TRIP11 TRIP12 TRPC1 TRPC6 TRPM3 TRPS1 TSHZ2 TSHZ3 TSLIG2 TSLIG3B TSPAN13 TSPAN5 TTBK2 TTC21B TTC39C TTL TTLL11 TTPAL TUSC3 TUT7 TVP23B TWSG1 TXNDC15 TXNDC9 UACA UAP1 UBA6 UBE2E3 UBR1 UBR3 UBTD2 UBXN4 UBXN7 UFM1 UGGT1 UGGT2 UHRF2 UNC5B USP1 USP15 USP34 UTP14C UTRN VAPB VASH1 VAT1L VAV2 VCAN VCL VEGFC VEZT VGLL3 VGLL4 VHL VIT VOPP1 VPS13B VPS13C VSNL1 VSTM4 WDR41 WDR44 WDR75 WEE1 WNT5A WNT7B WNT9A WWTR1 XIAP YES1 YPEL2 YY1 ZBTB11 ZBTB26 ZBTB6 ZBTB8A ZC3H15 ZCCHC24 ZDHHC20 ZDHHC21 ZEB1 ZFHX3 ZFHX4 ZFP1 ZFP14 ZFP37 ZFP69B ZFPM2 ZFR ZFTA ZHX3 ZMYM2 ZNF143 ZNF148 ZNF157 ZNF180 ZNF25 ZNF260 ZNF280D ZNF286A ZNF292 ZNF354C ZNF365 ZNF385D ZNF41 ZNF430 ZNF445 ZNF484 ZNF507 ZNF516 ZNF521 ZNF597 ZNF614 ZNF638 ZNF660 ZNF678 ZNF699 ZNF791 ZNF792 ZNF804A ZNF92

Column: 41598_2019_47363_MOESM4_ESM.xlsx-GENE_SET-Unnamed_3
Caption: analysis for ZEB1 gene demonstrated 1617 PC genes and 242 NC genes (Supplementary Files **S3**)  Supplementary File S3
Genes (1299): A4GALT AADAT AARD AASDHPPT ABCA10 ABCA6 ABCA8 ABCC9 ABHD2 ABI2 ABTB3 ACKR3 ACOX2 ACSL4 ACTR2 ACVR1 ADAM12 ADAM17 ADAM19 ADAM22 ADAM9 ADAMTS1 ADAMTS12 ADAMTS4 ADAMTS6 ADAMTS7 ADAMTS9 ADAMTSL1 ADAMTSL3 ADCY7 ADD2 ADD3 ADGRL2 ADGRL3 ADGRL4 ADORA1 AFAP1 AFAP1L2 AGO3 AGPAT4 AGTR1 AHI1 AIDA AKAP10 AKAP11 AKAP13 AKR1C3 ALCAM ALKBH8 ALMS1 AMOTL1 ANGPT1 ANGPTL2 ANK3 ANKAR ANKH ANKIB1 ANKRD36C ANO1 ANO4 ANPEP ANTXR2 APAF1 APCDD1L APLP2 ARB2A ARCN1 ARFIP1 ARHGAP12 ARHGAP21 ARHGAP22 ARHGAP29 ARHGAP5 ARHGEF3 ARHGEF6 ARHGEF9 ARID4A ARID4B ARL10 ARL13B ARL4C ARL5B ARL6 ARL6IP6 ARSJ ART3 ASB1 ASCC3 ASPH ASTN2 ATAD2B ATF2 ATG12 ATG16L1 ATL3 ATP11B ATP11C ATP13A3 ATP2B1 ATRX ATXN1 AXL B3GALNT2 B3GNT5 B4GALT6 BACE1 BACH1 BAG4 BAZ2B BBS10 BBX BCAP29 BCAT1 BCLAF1 BDKRB1 BDKRB2 BEND6 BEST3 BICC1 BKGD BLID BLTP3B BMAL2 BMERB1 BMP2 BMP8A BMPER BMPR1A BPNT2 BTBD3 BZW1 C12orf75 C18orf54 C2CD2 C3orf70 C5 C5orf15 C5orf58 CAB39 CACNA2D1 CACNA2D3 CACNG7 CACNG8 CALCRL CALHM2 CALHM5 CAMK1 CAMK2D CAMK2N1 CARF CASK CASP7 CAVIN2 CBFB CBL CCDC102B CCDC152 CCDC158 CCDC170 CCDC186 CCDC192 CCDC68 CCDC80 CCDC82 CCDC88A CCDC90B CCIN CCNYL1 CCP110 CCPG1 CD302 CD93 CDC40 CDC42EP2 CDC50A CDCP1 CDH11 CDH13 CDH19 CDH2 CDK14 CDK19 CDK6 CDKL1 CDKL5 CDR2 CDR2L CDYL2 CEP112 CEP120 CEP170 CEP290 CEP57L1 CEP85L CEP97 CER1 CFAP20DC CFAP210 CFAP36 CFAP54 CFI CGAS CGB8 CGRRF1 CHD9 CHN1 CHRDL1 CHRM2 CHRM3 CHRNA9 CHST1 CHST2 CHST7 CHSY1 CKAP2L CKLF-CMTM1 CLDND1 CLEC2B CLMP CLSTN2 CMTM1 CMTM6 CMTM8 CNKSR2 CNKSR3 CNOT8 CNTN2 CNTN4 CNTRL COL10A1 COL12A1 COL13A1 COL18A1 COL1A2 COL22A1 COL4A1 COL5A2 COL6A1 COL6A2 COL6A3 COL7A1 COL9A3 COLEC12 COPB1 COPS2 CORO2A CPE CPXM2 CREB1 CREB5 CRIM1 CRISPLD2 CRK CRYBG1 CSGALNACT1 CSGALNACT2 CSMD2 CSNK1A1 CSNK1G3 CTDSPL2 CTHRC1 CTLA4 CTTNBP2NL CUL4B CUL5 CWC22 CWC27 CWF19L2 CXCL5 CYB5D1 CYBRD1 CYP1B1 CYP20A1 CYP27C1 CYRIA DCAF17 DCBLD1 DCBLD2 DCHS1 DCN DCUN1D1 DCUN1D3 DDAH1 DDHD1 DDX21 DDX50 DENND4A DHX36 DIPK2A DIXDC1 DLG3 DLG4 DLG5 DNAJC10 DNAJC18 DNAJC24 DNAL1 DNM1 DNMBP DNTTIP1 DOCK1 DOCK11 DOCK4 DOCK5 DOK1 DPF3 DPY19L3 DPYD DPYSL3 DRC9 DSCAM DSE DSEL DUSP1 DYNC1I2 DYNLT3 DZIP1 E2F7 EBF1 EBF2 ECE1 ECM2 EDEM3 EDIL3 EDN3 EDNRA EEF1AKMT2 EFCAB13 EFEMP2 EFHC2 EFNB2 EGR2 EHBP1 EHBP1L1 EID1 EIF4E EIF4G2 ELAVL2 ELK3 ELL2 ELMO1 EMB EMILIN1 EML1 ENPEP ENTPD2 EPB41L2 EPHA7 EPHB3 EPN2 ERCC6L2 ERG ERGIC2 ERLEC1 ERLIN1 ERRFI1 ESF1 ESM1 ESRRB ETV1 ETV3L ETV6 EXT2 EXTL2 F2RL1 FAM135B FAM13C FAM168A FAM171A1 FAM180A FAM20A FAM20C FAM241A FAM3C FAP FAR1 FAT3 FAT4 FBN1 FBN2 FBXL3 FBXO38 FBXW2 FBXW7 FCHO2 FERMT2 FERRY3 FEZ2 FGD5 FGD6 FGF14 FGF2 FGF5 FGF7 FGFR1 FGFRL1 FHL1 FILIP1 FILIP1L FJX1 FKBP14 FKTN FLRT2 FLRT3 FLT1 FNDC3A FNDC3B FNDC4 FOXD1 FOXL1 FOXP1 FREM2 FRMD3 FRMD6 FRMPD4 FSD1 FSIP1 FUT4 FUT8 FYTTD1 FZD1 FZD3 FZD7 FZD8 G2E3 GABPA GABRD GABRQ GAL3ST1 GALNT10 GALNT13 GALNT4 GALNT7 GALNT8 GAP43 GAS1 GCC2 GCNT1 GDNF GEM GFPT2 GHRHR GJD4 GLCE GLG1 GLIPR1 GLIS3 GLRB GLT8D2 GNG2 GOLIM4 GOLM2 GOPC GORAB GPATCH11 GPATCH2L GPC6 GPR12 GPR176 GPX7 GPX8 GRB10 GRB14 GREM2 GRIA2 GRIA3 GRK5 GRPR GSKIP GUCY1A1 GUCY1B1 HAO1 HAPSTR1 HAS2 HCFC2 HDGFL3 HECW2 HEG1 HEPH HERC4 HIC1 HIPK3 HIVEP3 HNRNPH3 HOMER1 HOOK3 HOXB2 HRH1 HS2ST1 HS3ST3A1 HS3ST3B1 HS6ST3 HSP90B1 HSPA13 HTR1B HTR7 HTRA1 IBTK ICA1L ICAM5 ID1 ID2 ID3 IFNAR2 IFT38 IFT57 IFT80 IGFBP3 IGFBP6 IGSF9B IKBIP IL12A IL15 IL17RD IL27RA IL31RA IL6ST INHBA INSIG2 INSYN2A IRAK2 ISLR2 ITCH ITGA1 ITGA2 ITGA5 ITGA6 ITGAV ITGB1 ITGB3 ITIH5 ITPR2 ITPRID2 ITPRIPL2 ITSN1 JAG1 JAM2 JAM3 JCAD JHY JMJD1C KALRN KANSL1L KAT6B KBTBD3 KCNA1 KCNA2 KCNA4 KCNF1 KCNG1 KCNK10 KCNK5 KCNK9 KCNMA1 KCNN4 KCNT1 KCNT2 KCTD12 KCTD16 KCTD17 KCTD18 KCTD6 KDM7A KHDRBS3 KIAA0040 KIAA0586 KIAA0753 KIAA0825 KIAA1549 KIAA2012 KIF16B KIF20B KIF2A KIF3B KIF5A KIF5B KIFAP3 KLF12 KLF7 KLHL2 KLHL20 KLHL28 KLHL4 KLHL5 KLRC4 KRR1 KTN1 L3MBTL3 LAMA4 LAMB1 LAMC1 LANCL3 LARP6 LAYN LCA5 LEPR LETM2 LGI2 LHFPL6 LIMS1 LIN7C LMAN1 LMBR1 LMO4 LMO7 LOC102723996 LOC122539214 LONRF2 LOX LOXL2 LOXL3 LPAR1 LPAR4 LPP LRCH2 LRFN5 LRIG1 LRP1B LRP6 LRRC4C LRRCC1 LRRFIP1 LRRIQ1 LTBP1 LTBP2 LTBP3 LTK LTN1 LUM LUZP2 MACF1 MAML2 MAN1A1 MAN1A2 MAN2A1 MANEA MAP1A MAP1B MAP2K1 MAP3K2 MAP3K4 MAP3K7 MAP4K4 MAP4K5 MAP9 MAPK8 MARCHF10 MARCHF7 MARK3 MAST4 MATN3 MBD5 MBNL1 MBOAT2 MBTPS1 MCFD2 MCL1 MCU MDFIC MECOM MEDAG MEF2A MEOX1 MEOX2 MEX3C MFAP3 MFAP5 MGLL MIB1 MIER1 MIS18BP1 MLLT11 MMP16 MMP19 MOB1A MOB4 MORC4 MOSMO MPHOSPH10 MRC2 MRPS6 MRTFB MSANTD4 MTMR11 MTMR6 MTMR9 MTREX MTUS1 MTX3 MXRA5 MYADM MYCT1 MYLK MYNN MYOF MYT1 N4BP2 NAALADL2 NAB1 NAGS NALF1 NANOS3 NAP1L3 NAV1 NBEA NCAM1 NCMAP NDE1 NDP NDRG4 NDST3 NECTIN3 NEDD1 NEDD4 NEGR1 NEK10 NET1 NETO1 NFAT5 NFE2L3 NFIB NFYB NGEF NHERF2 NHLH2 NHLRC2 NHSL2 NID1 NID2 NLGN2 NLRP3 NMNAT2 NOVA1 NOVA2 NPR2 NPTN NR3C1 NREP NRG1 NRP1 NT5E NTM NTNG1 NTRK2 NTRK3 NTSR1 NUDT21 NUMB NUP160 NUP54 NXPH3 OAF OCIAD2 ODAD4 OLFML2B OR2M4 OR2T4 OR2T6 ORC2 OSBPL6 OSMR OXR1 P4HA1 P4HA3 PAFAH1B2 PAK2 PALLD PALM2AKAP2 PALM3 PALS1 PAM PAPPA PBX3 PCDH11X PCDH12 PCDH9 PCDHB10 PCDHB12 PCDHB14 PCDHGC5 PCM1 PCMTD2 PCNX1 PCNX2 PCOLCE PDE7B PDGFC PDGFRA PDGFRB PDIA6 PDLIM5 PDS5B PDZD2 PDZD8 PDZRN4 PELI1 PER2 PEX13 PFKFB3 PGAP1 PGM2L1 PHACTR2 PHAX PHC3 PHF10 PHF21A PHKB PHLDB1 PHTF2 PIANP PIBF1 PIK3CA PITPNC1 PJA2 PKIA PKIG PLA2R1 PLAGL1 PLAU PLAUR PLCE1 PLD5 PLEKHA3 PLEKHG2 PLEKHG5 PLEKHH2 PLEKHM3 PLIN3 PLOD2 PLPP3 PLXDC2 PLXNA4 PMAIP1 PMEPA1 PMS1 PNP PODXL POFUT4 POGLUT1 POGLUT2 POGLUT3 POLR1B PPFIBP1 PPIG PPIL3 PPIL4 PPP1CB PPP1R12A PPP1R3G PPP1R9A PPP3CA PPP3CB PPP4R3B PRDM10 PRDM16 PRDM5 PRDM8 PRICKLE2 PRKAR2B PRKCA PRKCI PRKG1 PRNP PROSER2 PROX1 PRPF40A PRRX1 PRTFDC1 PSD3 PSIP1 PSMD5 PTHLH PTPN12 PTPN13 PTPN4 PTPRD PTPRE PTPRG PTPRZ1 PWWP3B PXDN PXYLP1 PYROXD1 QSER1 R3HDM1 RAB11FIP2 RAB14 RAB22A RAB31 RABL3 RANBP2 RANBP6 RAP1A RAP2C RASA1 RASA2 RASGRF2 RASL12 RASSF8 RASSF9 RBBP9 RBFOX2 RBM7 RBMS1 RBPJ RCN1 RCN2 RECK RECQL REEP3 REP15 REST REV1 RFFL RFX8 RFXAP RGS17 RGS4 RIF1 RIN2 RND3 RNF128 RNF157 RNF217 ROBO1 ROCK1 ROCK2 ROR1 ROR2 RPGR RPGRIP1L RSPRY1 RTL5 RTN1 RUFY2 RUNX1 RYK SACS SAMD8 SATB1 SAXO4 SCAF11 SCAI SCAMP1 SCARA5 SCG2 SCG5 SDCCAG8 SEC14L2 SEC23A SEC24D SEC62 SEMA3A SEMA7A SENP1 SENP7 SEPTIN10 SEPTIN2 SERINC3 SERPINB2 SERPINB8 SERPINE1 SERTAD2 SESTD1 SETD2 SETD7 SF3B1 SFXN5 SGCB SGCE SGMS1 SGO2 SH2B3 SH3GLB1 SH3PXD2A SH3RF3 SHC3 SHOC2 SHROOM4 SIK3 SIPA1L2 SIRT1 SIX1 SIX4 SKIL SLC12A2 SLC12A6 SLC14A1 SLC16A2 SLC1A1 SLC20A1 SLC20A2 SLC22A4 SLC24A3 SLC35E4 SLC35F2 SLC35F4 SLC35G2 SLC39A10 SLC45A1 SLC4A7 SLC4A8 SLC51B SLC5A3 SLC6A6 SLC8A1 SLC9A7 SLK SLTM SMAD1 SMAD5 SMAD7 SMAD9 SMAGP SMC2 SMC4 SMC5 SMIM3 SMTN SMURF2 SNAI1 SNAPC1 SNAPC3 SNED1 SNRNP27 SNRPB2 SNTB2 SNX1 SNX16 SNX22 SNX6 SOCS4 SOCS5 SORCS1 SORCS2 SOX17 SP3 SP4 SPA17 SPANXA2 SPANXN1 SPARC SPAST SPATS2L SPDL1 SPEG SPIN1 SPOCD1 SPOCK1 SPOP SPOPL SPRED2 SPRED3 SPRY2 SPRY4 SPTY2D1 SRI SRPX SRPX2 SSR3 ST6GAL1 ST6GALNAC6 ST8SIA4 STAG1 STAM2 STAMBPL1 STARD4 STEAP1 STEAP2 STEAP3 STIM2 STK17A STK32B STK33 STRA6 STRN3 STX1A STX2 STXBP4 SULF1 SUSD6 SVEP1 SYNJ2 SYT1 SYT11 SYT17 SYTL4 SYTL5 TAF1A TAL1 TANC2 TANK TAOK1 TASOR TASOR2 TBC1D23 TBC1D32 TBC1D9 TBCEL TBL1XR1 TBX15 TBX3 TC2N TCAF1 TCF12 TCF4 TCF7L2 TCIM TCP11L1 TEK TENM1 TENT4A TENT5A TESC TET2 TET3 TEX29 TFPI TGFB1 TGFB2 TGFB3 TGFBI TGFBR2 TGOLN2 THAP1 THAP5 THBS2 THRB THSD4 THSD7A THUMPD1 THY1 TIA1 TICAM2 TLCD3B TLE2 TLN2 TLR2 TLR4 TM4SF1 TM9SF3 TMC1 TMC7 TMCC3 TMED7 TMEM100 TMEM106B TMEM130 TMEM131 TMEM132B TMEM158 TMEM167A TMEM200A TMEM233 TMEM244 TMEM87B TMTC3 TMX3 TNFAIP6 TNFRSF10A TNFRSF19 TNKS2 TNR TOP1 TOP2B TOR1B TP53BP1 TPBG TPM1 TPM4 TRABD2B TRAF1 TRAM2 TREH TRHDE TRIL TRIM59 TRIM9 TRIP11 TRIP12 TRPC1 TRPC6 TRPM3 TRPS1 TSHZ2 TSHZ3 TSLIG2 TSLIG3B TSPAN13 TSPAN5 TTBK2 TTC21B TTC39C TTL TTLL11 TTPAL TUSC3 TUT7 TVP23B TWSG1 TXNDC15 TXNDC9 UACA UAP1 UBA6 UBE2E3 UBR1 UBR3 UBTD2 UBXN4 UBXN7 UFM1 UGGT1 UGGT2 UHRF2 UNC5B USP1 USP15 USP34 UTP14C UTRN VAPB VASH1 VAT1L VAV2 VCAN VCL VEGFC VEZT VGLL3 VGLL4 VHL VIT VOPP1 VPS13B VPS13C VSNL1 VSTM4 WDR41 WDR44 WDR75 WEE1 WNT5A WNT7B WNT9A WWTR1 XIAP YES1 YPEL2 YY1 ZBTB11 ZBTB26 ZBTB6 ZBTB8A ZC3H15 ZCCHC24 ZDHHC20 ZDHHC21 ZEB1 ZFHX3 ZFHX4 ZFP1 ZFP14 ZFP37 ZFP69B ZFPM2 ZFR ZFTA ZHX3 ZMYM2 ZNF143 ZNF148 ZNF157 ZNF180 ZNF25 ZNF260 ZNF280D ZNF286A ZNF292 ZNF354C ZNF365 ZNF385D ZNF41 ZNF430 ZNF445 ZNF484 ZNF507 ZNF516 ZNF521 ZNF597 ZNF614 ZNF638 ZNF660 ZNF678 ZNF699 ZNF791 ZNF792 ZNF804A ZNF92

Column: 41598_2019_47363_MOESM7_ESM.xlsx-Hoja1-Unnamed_1; 41598_2019_47363_MOESM7_ESM.xlsx-Hoja1-Unnamed_2
Caption: 45 genes, Supplementary File S5 or proliferative status (n = 52 genes, Supplementary File **S6**)  Supplementary File S6
Genes (52): ACP5 ADCY2 APOE ASAH1 BIRC7 C21orf91 CAPN3 CDH1 CDK2 CDK5R1 CEACAM1 DAPK1 DCT FAM174B GALNT3 GNPTAB GPM6B GPR143 GPRC5B GYG2 HPS4 INPP4B IRF4 IVNS1ABP KAZN MBP MICAL1 MITF MLANA MYO1D NR4A3 OCA2 PHACTR1 PIR PLXNC1 PMEL RAB27A RAB38 RGS20 RHOQ RRAGD SEMA6A SIRPA SLC45A2 ST3GAL6 STX7 TNFRSF14 TRPM1 TYR TYRP1 WDR91 ZFYVE16
